Paper: PMC8990289
Gene lists read by software from the paper's tables and supplementary files (Rummagene). Names were converted to human gene symbols, whatever the organism studied; row order is not kept.

Column: CAS-113-1406-s001.docx-1-Gene
Caption: the Abs used in this experiment were purchased from the companies listed in Table **S1**  Supplementary Material  Click here for additional data file
Genes (11): IL6, STAT5A, STAT3, JAK2, STAT5B, JAK3, SOCS1, SOCS3, RNF125, JAK1, BCL2

Column: CAS-113-1406-s001.docx-4-Gene_name
Caption: the Abs used in this experiment were purchased from the companies listed in Table **S1**  Supplementary Material  Click here for additional data file
Genes (8): HSP90AA1, HSP90B1, RNF40, EEF2, HSPA2, HSPA8, HSPD1, ASAP2
